Gene lists read by software from the paper's tables and supplementary files (Rummagene). Names were converted to human gene symbols, whatever the organism studied; row order is not kept.

Genes (21): PRDX1, SLC7A1, DNMT3B, MBD4, GPX3, PC, TDG, SLC6A14, FBP1, SOD2, SLC7A6, HSF1, SLC3A1, SOD1, DNMT3A, DNMT1, HSPA1A, IGF1R, TXN, GPX1, IGF1
Column: mmc1.docx-0-Gene

Paper: PMC11928803
